Paper: PMC12546780
Source: Rummagene, which extracts columns of genes from supplementary tables. Genes are given as human symbols even where the study used another organism, and not in the table's order.

Column: mmc2.xlsx-Sheet1-Unnamed_5
Genes (529): RABL6 CFAP97 PTK2 HEG1 GDI2 ARFGAP3 EIF4H EPHA4 SMG9 MAP3K21 SYK CDC42EP1 STK4 GPRC5C ZRANB3 GAB1 MAP1B NOLC1 FRMD4B DIDO1 CFL1 RNF168 NASP PELO PTPN4 PLCB3 SRRM1 BUB1B DICER1 ARAP2 SLITRK5 NAA15 ACTR3 RGS7 YBX1 PTP4A1 PYM1 PI4KA PARG TRIM9 HSPA12A FER ATXN2L SPRED1 DSC2 HNRNPC VIPAS39 STK10 HNRNPK TIAM1 DENND2B ROCK2 HCCS RIPK1 PTPRK MAP4K4 THUMPD1 BAIAP2L1 DSG2 ANKRD26 PLA2G4A NARF FRG1 HDLBP ATG4B ASNS FLRT3 CDK5 SLC20A2 PKP2 PKP4 AHNAK PARD6B MELK PLXDC2 MARK3 HGS PHLDB2 ZNF462 DENND2C CCDC88A IRS4 ANKIB1 MAP7D3 WARS1 PPP2R5D CHRM3 GYG1 CFAP58 LMBRD2 JAK1 SCARB1 EHBP1 MAPK13 MYH9 VANGL1 ANKLE2 MYL6 USP9X C11orf52 STIM2 SLC25A10 CCNL1 GAREM1 TOR1AIP1 CSRP2 HSP90AA1 ANTXR1 VIM GRB2 ITGA6 TES PTPRF STT3B MPZL1 SHB VANGL2 FKBP4 ANP32B AHCTF1 SHC1 RALGPS2 ARHGAP35 NUP35 CBL SH2B1 SMARCA5 LATS2 EPB41L3 ARHGEF26 TJP2 GTF3C5 ZNF771 BAIAP2 SRP68 AK9 PRDX6 STEEP1 PTPN1 EPHB2 TNK2 ZDHHC18 ATP1A1 MAPK3 NFYA CIRBP DSP SYNPO2L TJP1 KIAA1671 CZIB SPAG1 ADO RPAP3 EGFR TMEM106C RAB7A PEAK1 RAI14 ADGRL1 OCIAD1 TBCA HNRNPDL EFNB3 LRRC4B HYPK EFNB1 PDXDC1 CLASP2 CANX CYSTM1 KCNB2 EMD SLC12A6 PTPRA PAG1 PACSIN2 DCBLD2 RALGAPA2 PLEKHA7 RAPH1 ZC3H18 EPB41 WASL SCLY MACF1 KIAA1217 HNRNPM SHTN1 PTGES3 CDKL5 PPP5C ABRAXAS2 SH3GLB1 GOLGA3 SRSF10 HK2 NECTIN2 MYO9B AKAP12 MAGI1 PRRC2A TCEA1 LRBA H1-6 DDX54 LARP1 SLITRK3 CTTN TTYH2 PTP4A2 ARL6IP5 DDX5 VTI1B SND1 OR4Q2 CCDC120 RIPK2 PKN2 SPRY2 AFDN MARCKSL1 PIK3R2 PARD3B ABCA13 IQSEC2 HDHD5 PARK7 FHIT TTC1 MTMR10 ZC3H15 AP1AR ACTR10 PTPN12 OCLN SYCE3 VSTM4 MTPN EPHB4 RPL5 FAM32A TBCB ANLN EZR TGFB2 PAICS KIRREL1 SYAP1 RASSF1 ZFYVE9 YARS1 NOSIP PHKA1 ECD CDC20 EIF3L ARFGAP2 WDR91 PIP5K1C CBLB SLU7 TOM1L2 GNL1 STAM2 SUGT1 PARD3 EFR3B DOCK1 PALS1 TMPO GJB7 NUCKS1 HBS1L DLG3 GTF2E2 CD2 EIF2AK2 RBM14 TRA2B DDR2 INPPL1 IGF1R TUT7 JAG2 BAG3 SH2B3 RASA1 CEP89 CACYBP TFIP11 MFAP3 N4BP3 ATP2B1 STIP1 NCAPG RPL8 CCDC171 RBM15 ITSN2 ADI1 EPHA7 PAWR PTPRG BCLAF1 PTPN11 HSP90AB1 PSMA3 WDR31 VPS51 PTTG1IP PDLIM1 EPB41L1 SPART DCBLD1 ACLY ZC3HAV1 DNAJA1 FAM107B MAPK14 EPHA3 WDR4 PEBP1 PRAG1 CSRNP3 CILK1 ARHGAP12 JAG1 FKBP8 RUVBL2 NCK1 CAPN12 PLD1 ARHGAP39 EPHB1 FLNB FHL1 AKAP5 RPS2 CRYBG3 CEP290 GSDMC NPM1 PPP1R12A OCRL PTPN13 MCC SZRD1 ADAM9 LRRFIP2 SLC38A2 VCPIP1 PJA2 ARHGAP5 SNAP29 MAPKAPK2 NKRF AMOT LNPEP PHACTR2 ZNF598 GPRIN1 PSMC1 PLEKHH1 IQSEC1 NFRKB PRKCD PARP1 CCDC124 POLR2B PES1 AFAP1L1 SDCBP DAPK3 AGBL3 RPS3A MAPK11 USP15 EEF1B2 DCTN2 CARMIL2 RPL3 MARVELD2 LAMTOR1 PIK3C2A ARHGAP21 CALU EIF3D ANKS1A PALM RAB34 UBXN1 OSBPL3 MAPK12 ATP2B4 KATNB1 USP42 PGRMC1 HNRNPL NECTIN3 PXN COTL1 ACSS3 CCDC33 STK39 DOK1 PCDH7 LIN7C STXBP1 BCR SH3GLB2 PDLIM5 FLOT2 ARHGEF28 MAPK1 EPHA2 KHDRBS2 GTF3C4 WWC2 CLTC ACP1 TOMM34 TP53BP2 RBM10 PPFIBP1 CPD CDV3 TAB3 RPS14 EIF4A3 SLC1A3 MRPL48 LRRC59 PLCG2 ROBO1 FERMT2 CLK1 MAP4 SRSF7 MAPK9 BCAR1 PRP4K NRP1 MEGF10 NSFL1C HNRNPLL PTPRS ARHGEF10 EPB41L5 TMEM51 TAOK2 RBM4 CBFB SRSF11 FAF2 EPB41L2 ITCH RAB13 NDUFC2 PIK3R3 RPL15 DAB1 PLEKHA1 SFPQ PHF6 RP9 RPF2 SIRPA PRDX1 APH1A IFT74 TXNL4B PTPN6 TMOD3 ERBB2 CNN3 BUD13 RNF126 HOOK1 CCT4 ATP6V1F PTPN14 SLC39A10 NOTCH2 FIG4 DDX3X TRIM28 ERBIN RAPGEF6 DSC3 SBF2 FAM120B PDPK1 ACE2 PLEKHA5 PLCG1 SLC7A3 F11R UFD1 CUEDC2 IRS2 CTNND1 ZNF512 EFNB2 SLC4A7 DOCK7 CHN1 MAPKAPK3 PTPN9 PPIL4 TRIO C19orf25 CD2AP SUSD5 FLNC WDR13 LSR PIK3R1 SLC39A6 PHACTR4 MFAP3L NSA2 SBF1 PREP SHANK2 CAV1 SH2B2 TXNRD3 SACK1B

Column: mmc4.xlsx-Sheet1-Unnamed_6
Genes (1602): TRIM28 RPL26 IDH3B SF3B1 RUVBL2 MRPL19 PIP IQGAP1 EIF2S2 SMARCB1 ILF3 CPT1A KMT2D FAM120B NGDN DRG2 ZNF735 IMPDH2 PPIH H1-10 NAA10 PPP6C STARD9 SERPINB12 COPB2 PPP1CA DHX33 CSE1L EPB41 SLIRP CFAP57 ARHGAP23 ETF1 AKAP8L IARS2 AP1S2 NOP10 USP39 PDIA6 IKBIP RDH11 SETD2 SNRPB2 EPB41L2 NIPSNAP1 ELOA SMC4 NUP85 SF3B2 LARS1 ZNF207 CNP EXOSC6 RBM42 NRIP1 NLRP10 HNRNPDL LRRC47 HSPH1 MPHOSPH10 RCN2 RPLP1 PRMT1 LRRC8D STT3A SRPRB LIG3 MMRN2 GPATCH4 HNRNPC PYCR2 MRPS11 PWP2 EWSR1 PNKP HDAC2 CMTR1 CKB ACTR1A RPL7 SRSF5 STT3B HDDC2 DNAJA3 TLN2 MTCH2 KIF2C NLE1 EXOSC9 HIKESHI AP2S1 CFL1 UBE2M UBTF CDK9 PPP2R1A CFAP20 MSI2 ACOT9 MOSPD2 LSM14A PFKM MGAT4C TMPO DBN1 NAP1L1 MCM7 CSDE1 MRPL39 SMARCE1 SEC24C UPF3B MAZ GTF2E2 RMP24 CAD STAU1 RPL9 NUP107 ZCCHC3 DTL ACADM NEFM BCLAF1 ALKBH5 TRAP1 ZNF598 STOML2 TMEM161A MAGED1 IPO4 PPIA MRPL17 NUDCD2 PSMD3 NDUFS7 KCTD17 FMR1 TES RBM19 CLTC RPL3 RPS24 NOL10 RAN GFM1 RNF6 EIF3I TIA1 RANBP1 MTHFD1 LRCH1 MRPS34 IDH2 RADX AURKB YTHDC2 RRP8 PA2G4 STIP1 PARVB NPM1 PHB1 MRPL2 ADSL TRMT1 CCNB1 JUN PPP1CC XRCC5 PRPF19 SND1 LAS1L DDOST AHCY RPL10 RPS9 MAPK14 NCKAP1 RPL6 RPL38 SSU72 MRPS14 TMA16 EEF1D PLRG1 WDR43 PELP1 TWF1 MOV10 SDHA SMNDC1 ARID5A MRPS30 SRBD1 SCO2 APOOL TPM3 SNRNP200 EPRS1 NUFIP2 ATXN2 EIF2B2 RFC4 PCBP2 KPNA1 TRIM5 CNTLN HMGB3 YWHAQ GTPBP4 HACD3 RPL8 SH3KBP1 PPIL1 EIF3A RIC8A GEMIN4 HNRNPL PRPF40A SLC25A6 PGAM5 HPRT1 CIZ1 ZNF512B UTP6 FASN RTRAF CHCHD3 ATP5PO EIF5B DDX47 DHX36 DHX16 SPAG17 BLM TBCB CA9 CPNE3 TPST1 NIFK MYO1C TUBB2B TRIP4 PSMB1 SGPL1 IDH1 EXOSC3 PRPF4 PES1 UHRF1 ERVW-1 CPSF1 SETD1A FAM120A DSC1 MRPS9 SPOUT1 KIF14 SON DDX6 EXOSC7 NSUN2 ATAD3B ACSL4 RPL34 RPS29 MSH6 FEN1 NSUN5 SF1 CAPRIN1 ASPH CDKN2AIP C1QBP ESYT1 NUP133 RPS23 RELA SPPL3 RCL1 CSNK1A1 DYNLT5 BUB3 SPINT2 KIF2A PSMD6 DDX46 MRPL3 HPS5 MT-ATP6 AAMP NOP56 RBBP4 PDCD11 PSMA5 OXSR1 IARS1 EIF3F TRDN SUCLG1 PSMD1 LENG8 MTPN SPATA31H1 NUB1 EIF1AX POLRMT ILF2 SLC35D3 SMARCAD1 FSCN1 KIF22 SPART SRPK1 PSMA2 PHTF1 PHGDH NUP54 RBM28 CC2D2B SMC1A DDX52 PPIL4 NAT10 AKAP17A OAT GTPBP1 SEC61B DSG1 KPNA3 CBX5 SMU1 CWF19L1 NUMA1 GRWD1 ZNF346 RRS1 NKRF CC2D1A FLII CSRP2 SLC25A11 MEMO1 PNP BRIX1 PRRC2C DHX57 DLD MYH9 RFC3 TMC1 KIFC1 CHMP4B TP53TG3 MAGED2 HSPD1 YWHAE RPSA MACF1 RALY TCP1 MRPL43 ANXA7 NUCLEOLIN KCMF1 ANKRD36C SEC31A EIF3D CSTA NUP88 PRPF3 ANAPC7 AP2A2 PRP4K CASP3 IQCB1 SAFB JUP NBN HSD17B12 VEZF1 CDC5L HK1 VPS35 POLR1B SUGT1 GFPT1 USP36 NOL6 SARS2 SRM MRPS5 PSMC2 BYSL MAGIX MKRN2 RPL10A IBA57 CSTB CRNKL1 VRTN VPS13C RPA1 ERH UTP11 COPE RNMT HTR3B SRP14 NPRL3 HCFC1 DCAKD FRG1 WDR6 TFB1M TECR WDR75 PUM3 RBM26 TWF2 CAPZA1 RCC2 BLMH WDR87 FLOT1 PGRMC2 CPSF4 BRI3BP LAP3 RAD50 PRDX6 VAPA NUP93 RRP1B RPA2 RER1 ACIN1 SLTM FIP1L1 NONO NOSIP GTF3C5 WDR5 TRA2A MCM2 NME1 ETNK1 SRP54 RPL27 EMG1 HERPUD2 RAB1A DSP SUGP2 CAMSAP1 HSF2 RPS13 SAP18 TOE1 RAB1B CAT SF3B3 AHSA1 RPL28 MSANTD2 RPS16 MGME1 PAQR8 REXO4 CTSD RPN1 POLB IMPA1 PCMT1 POU4F3 GAR1 DHX37 TXN PABPC4 ECI2 LONRF1 WDR82 TOMM40 ABCF2 PSMC4 NPM3 EXOSC5 MYBBP1A RPL24 DIMT1 MYLK CTCF EBNA1BP2 POLD1 DACT2 NUDC AFG2A PGRMC1 WDR76 RPL31 CBS TBL2 COMMD8 PREB PSMD7 ERLIN1 ANXA11 RPL35A H2BC26 NDUFAF3 EIF3B GET4 MRPL21 LRTM3 NAMPT RPL36AL POLR3A HSPA8 APOBEC3C TERB1 RPL26L1 RBM34 GNB1L ACLY RBM45 SYNCRIP DHX40 RPL35 MRPL44 ZNF174 TRIM32 DDX5 UTP14A CARD18 SERBP1 TMED10 NOP2 ROCK2 IFIT5 SEC11A RPL22 MSH3 ATP5F1C MT-CO2 ZNF146 EIF2B1 YPEL3 CAND1 PPP1CB DDX27 RPL21 THUMPD1 CCDC47 EXOSC8 ADNP CNIH4 DNAJC10 HAT1 DNMT1 OSBP MIF ATXN2L PCID2 TFAM TARS1 TXLNA KCTD5 RAB5C MRPS16 RAE1 HDLBP CDSN PRIM2 HLTF PSMD11 SKIC3 SMARCA5 GTF3C3 RBM3 PSMA7 WWC1 SLU7 CHLSN TUBB3 UMPS ALG6 COIL BARHL2 CEP152 CIRBP SFN NSUN4 DDX39A DNAJC2 GMCL2 PPM1B VARS1 FBL PAPSS2 SAFB2 ANPEP TBC1D32 USP9X RPL27A RPS12 SMC3 SMARCD2 UBXN1 HNRNPLL MYH10 EIF3L PSMD12 EFEMP1 DDX21 CYC1 MRPL13 FUS BAZ2A ABCD3 WASHC5 PDIA3 RAVER1 MATR3 PODNL1 NDUFA6 TMEM70 FHL1 SUPT16H GART NT5DC3 TBP CCT3 FARSA PSMB6 MAK MKI67 PSMA3 POLR2C RPL30 ATIC SRP9 HELLS TOMM20 HNRNPM ECM1 MRPS6 ADCY8 FXR1 GMPS APTX HNRNPK GOLGA2 CDKN2A SYNE1 RPL36 MOGS MCM4 UTP15 PSAT1 SLC16A1 CMSS1 CTPS1 ZNF24 EIF2A HNRNPF PPA2 GTF2F2 TCOF1 SMARCAL1 PWP1 UCHL3 GATAD2A EIF4E PSMB4 SRSF10 KRTCAP2 TPX2 LSM12 SMC2 MGA RCC1 SRP68 MRPL14 ZC3HAV1 EIF4B PURA NPAS1 RACK1 LRRC59 FASTKD2 NARS1 WDR77 MAP4 STUB1 MAP1S RYR2 RPL23A RGS6 MRPL22 TASOR ACTR2 AFG3L2 RBM12 ELAVL1 VCP MAP10 HP1BP3 MRPL20 PRPF6 TUBB4B SLC25A5 DHX15 RBM22 ATP8B4 CCAR1 HNRNPA0 SF3B4 SUZ12 PDHB ARHGEF28 SLC25A1 RPS11 THOC6 PRKDC CTR9 PPA1 POLR2H RPL19 RPS17 SCO1 DYRK1A NDUFS1 RTCB IGF2BP3 ITPR3 SLK RARS1 YWHAB SNRPE SSR1 SRSF6 MRPL4 SSBP1 ACBD3 NDUFC2 MRPS28 DCAF13 RPS19BP1 RPS3A ATP2A2 CCAR2 SEC63 TOMM22 ALDH18A1 SRSF1 MID1 RABGEF1 C1orf141 TRIP13 AXDND1 LARP1 SLC25A3 PKN2 MCM10 MACROH2A2 SSR3 RPA3 ABCF3 DAD1 RPL23 LIMCH1 MRPS25 ELP1 MYO6 RPL11 H4C1 SNRPA1 SF3B5 NRCAM CPSF6 RPL4 RSL1D1 MRPS26 RAB3GAP2 COPA ACAP3 NCBP2 ADA WDR18 DHFR SMCHD1 DHX8 PTBP1 ADAR NIP7 CAP1 CAPZB RPS15A ELAC2 ARHGEF2 OLA1 SART3 DDB1 TBX20 RPS27L PDS5A KCTD2 PGP PTCD3 CYP11B2 PTDSS1 HDAC1 EIF3E CASP14 LDHA HSPA9 RNGTT CHAF1B TUBB GLRX3 TSLIG3A PSMC6 HNF4G MRPL23 RRP7A FUBP3 ACTG1 WARS1 EIF2D TGM3 NDUFV1 FAM162A NOL9 ACTB RPF2 S100A9 SBDS PTBP2 POLDIP3 AIFM1 EIF2AK2 CKAP4 CDC20 MRPL24 PSMB2 H3-7 RANBP2 PURB SNRPD2 AP1M1 TTF2 CDC73 NDUFA13 IMP4 ARL1 PDIA4 AP2B1 TOMM34 PCBP1 MRPL58 RO60 TIMM50 PMPCB CCT6A SLAIN1 CNBP DDX51 NUSAP1 PTBP3 GRID1 TRMT2A BRD2 GADD45GIP1 FIGNL1 ACSL3 TP53 TOP2B SAMM50 PLK1 CTTN NOP58 GCN1 DDX39B RPN2 APEX1 POLR2E HSF2BP MRPL11 GAPDH ELF5 PYCR1 MPG SNRPA ABCE1 MRPL37 MRM3 ARF4 PKM SEC62 KRT18 PTGES3 PUF60 GLG1 FKBP8 VDAC1 EXOSC1 IPO7 CLPB MRPL30 WDR81 EDC3 STRAP CSK DHX29 SF3A3 SNRPF NOP16 EIF3G PTS PABPN1 EIF2S1 MRPL49 EIF4H ORC5 CASP7 TRMT1L LRPPRC ASNS PHF5A TTLL12 MRPL57 MRPS31 RFC5 SUB1 YWHAG RBMS1 RB1CC1 EBP PSMA4 PHIP NOVA2 DNAJB6 KHDRBS3 MPHOSPH6 YWHAZ KCNJ3 TUBB4A HNRNPH3 IRS4 RPS6 AIMP2 NDUFA7 CHD4 FDPS KPNB1 ATP5PB ALYREF SF3A1 YBX1 MRPS18B IK TRMT10C EIF2B3 DIAPH3 CBLN1 MRPL47 DKC1 TTN YTHDC1 MRPL33 MARK2 HSPB1 HUWE1 ATP5F1B CALR RGS1 RBM8A RPL12 BAHCC1 DHX30 TXNDC12 RAB14 SIK3 SLC25A4 MRPS35 HYOU1 PRDX2 FTSJ3 SPEG TEX10 MRPS10 CASP8 PRC1 CTNND1 TOP1 NTHL1 PAK1IP1 PKP1 ALDOA HNRNPH1 EIF4G2 ATAD3A ATP5F1A TDRD5 BRD1 ZFR UCHL1 EPB41L3 CMBL NOC2L AIMP1 NFS1 MYOF TIMMDC1 TMEM41B MACROH2A1 KRI1 MSH2 NUP155 CKAP2 ENO1 AP2M1 ZNF512 MRTO4 THOC2 EIF6 RBMXL1 FAF2 MYH14 TEK PFKP DLST NOB1 RPS4X DDX54 EXOSC2 POLR2A LMNA PHB2 HNRNPAB PPIE MRPS27 TCERG1 RPL18 RPS19 MTF2 KHSRP KRT6B PSMD2 ZNF66 DEK DNAJA2 RPS2 RRP1 TTK LYAR RECQL ZNF768 GLO1 PSMB5 SNTB1 RPS28 EXOSC10 WDR12 SEC22B SCML2 PMVK KIDINS220 SLC22A8 FAM184B U2SURP RRP12 FABP5 VPS4A PARS2 CCDC59 RBM15 LUC7L SRSF9 LBR AP3D1 RPS14 PNN UTP18 CDKAL1 C11orf98 DHX9 RLIG1 DDB2 MRPS33 SFXN1 NOL7 MRPL16 USP7 ABT1 DDX18 ZNF429 MCM6 NXF1 SMARCD1 MCM3 CPNE1 DNAJB11 MRPS24 IGF2BP1 AP2A1 XPO1 NEFL LRFN2 SMC5 KARS1 KPRP WDR74 TUFM MRPL28 FBLL1 PPP6R2 KRR1 GTF2I CCT7 BOP1 BTF3 RNF17 SACK1B DNM2 METTL13 RAB8A XRN2 PDZD2 NOD1 POP1 PSMC5 MRPS21 EIF3M RPL32 SRSF4 HSD17B10 RPS25 COPB1 UBE2S ARCN1 MCTS1 PPP2R3A PRPF31 GTF3C2 SCYL2 CMAS CUL2 POLR3B TBL3 TAF15 NUP205 NTPCR DIPK2A AASDHPPT ANP32E IGF2BP2 POLD3 CHTOP MAK16 GPKOW HNRNPUL1 XRCC6 PRDX4 RPL13 VIM HNRNPU PDE7A EED EGLN1 UBA1 PRRC2A PSMA6 NFXL1 TMEM33 GSDMA DAZAP1 ABCF1 LARP4B PCNA RPP30 RPS8 FLNB NOLC1 DNAJC11 RPS3 MAGT1 RPL7A SNAP47 TRAM1 MTDH RPS27 API5 SNRPD3 PIKFYVE YARS1 NOP14 ACTN4 SPIN1 GARIN3 EMC3 TNPO3 SLC35E1 PDE12 CGGBP1 OR10AG1 POLR1C NEMF TFG KNOP1 ATP6V1A SPCS2 POLR3D CACYBP CALML5 NPEPPS WDR48 RNH1 CLPX AATF GNL3L THOC5 NCBP1 SSRP1 NHP2 NMD3 ZW10 MDC1 COX5A GNL3 FSIP2 U2AF2 ZNF649 SNW1 NUDT21 SLC25A24 HSP90AA1 PRKRA EIF3H NOC4L EXOC4 RPS15 LDHB HNRNPR EPHB1 RBM39 KHDRBS1 PUDP SFPQ DDX17 SNRPD1 FXR2 CDC42 AP1G1 RABEP1 LETM1 PDS5B INA SIN3A MRPL32 DDX10 CLINT1 NUP98 PRPF8 SRP72 PDHA1 EEF2 DMXL2 HADHB TEX101 PHF6 CPSF7 PLS3 ZNF787 MTREX MRPS2 CELF1 BAG2 STON2 DIS3 OSGEP TPT1 UTP3 MRPS18A YBX3 LPIN1 SF3B6 VRK1 TRIM25 SMARCA1 SSB SLC25A13 NDUFB10 POP7 TRA2B LIN28B AGK DSTN SRP19 XPO5 DAP3 SF3A2 LUC7L2 G3BP2 DARS1 KIF5B RACGAP1 EIF4A3 MCM5 ACAT1 ARG1 ST6GAL1 RPS7 ECT2 PTPMT1 LY6G6C STKLD1 GEMIN5 EFTUD2 CIAPIN1 RPL7L1 DDX56 YTHDF2 BAZ1A GATAD2B RIOX2 LMNB1 NEB LARP7 HNRNPH2 NDUFA10 ARAF CDC37 METAP1 SDHB THUMPD3 PPP1R8 THRAP3 HSPA4 TXLNG WDHD1 EHD4 YWHAH PNPO SEC61A1 ATP13A1 SPTLC1 TOP3A AAAS CDC27 GTF3C4 RBBP7 RUVBL1 UTP4 MTPAP NUF2 ZNF326 TMCO1 PRMT5 SYCE1 SERPINH1 RFC2 NCAPG PFN1 MRPS7 WDR36 RPL14 DCAF7 PELO MRPL38 EXOSC4 VDAC2 ATXN10 MRPL18 TSLIG3B ABRAXAS2 PSMC3 PARK7 DCTPP1 SBSN NDUFB4 EMD FAU GANAB PRDX5 ETFA PSPC1 MRPL15 GLYR1 SCAF4 DNAH5 PARP1 BAG5 SRSF3 BMS1 DYNC1H1 EIF4A1 NSA2 RPL29 CKAP5 ARFGAP2 MYO1B RPS18 GTF2F1 CDK5R1 TBCD H1-2 TRMT6 SPRR1A DNAJC7 TUBAL3 VPS29 UCHL5 LIMA1 DNAJB1 CCT2 RAD54L RPS20 ROCK1 UPF1 CDCA8 ZC3H14 NCAPH TRPC1 RPL37A RBMX2 BAZ1B AURKA UQCRC1 ZBTB11 XRCC1 RPS5 KIAA0825 UQCRC2 CCT5 PSMC1 ANK3 SUPT5H METAP2 CCT4 ZNF280C TERF2 S100A8 RAB21 DNTTIP2 CSNK2A2 KPNA2 SLC4A7 DNAJA1 NDUFA5 SSR4 MRPS15 DNAJB4 YLPM1 WASHC4 IMMT PSMD14 SKP1 SAMHD1 RBM27 DNAJC21 DPF2 HSD17B4 XPC SEC23B AARS1 GLA TDP2 DDX49 ATG4A DDX1 PNO1 IFI27L2 MRPS12 MRPS22 KIF23 SRRT GRHPR ZNF461 OR12D2 PFN2 NSMCE1 RBBP5 ARMC6 RAB10 TSPAN10 U2AF1 HNRNPA3 CHORDC1 MYO1D MTCH1 RFC1 RTCA NFE2L1 FLNA DDX23 HMGB2 PPM1G XRCC3 GOT2 SNRNP70 HSPA5 PAICS RBMX VDAC3 ZC3H11A PSIP1 ADAMTS1 TIMM17B ZMPSTE24 POLR1E POGZ TRMT112 HADHA ALMS1 DHX38 NDUFS3 DRG1 POLR3E TIMM29 HBS1L GNL2 TSR1 MYEF2 RRP15 DCD GGCT DDX50 FARSB VTI1B EEF1G HMGB1 TUBB2A CANX KCTD12 NCAPD2 DPM1 CEBPZ HSP90B1 RNPS1 MANBA ARIH2 TAGLN2 SNU13 NVL RBM14 P4HB RRP9 HNRNPD NOC3L HSP90AB1 STRBP GNB1 QKI SUMO1 MTTP SLC25A10 RPL5 PSMD4 RBM25 OCA2 CWC22 WDR3 LUC7L3 ZDHHC11B CCT8 RPL18A MSI1 G3BP1 ATP5MG KIF11 ZNF223 USP10 PPARD SHMT2 AARS2 APOB RPL15 DHCR7 DENR ZNF644 HARS2 SRSF7 NOP9 PSMB3 GSR MLF2 PRDX1 TOP2A EIF4G1 NCOA5 MRI1 FANCI GADD45B POLR2B MRPS23 LAMA5 DNAJC9 ZC3H15 THYN1 YME1L1
